Source: Rummagene, which extracts columns of genes from supplementary tables. Genes are given as human symbols even where the study used another organism, and not in the table's order.

Genes (17): ACADSB, ACSM1, CYP2A6, CYP2B6, CYP2C19, CYP2C9, CYP2D6, CYP3A4, UGT1A1, UGT1A10, UGT1A3, UGT1A4, UGT1A6, UGT1A8, UGT1A9, UGT2B15, UGT2B7
Column: metabolites-13-00134.nxml--Gene

Paper: PMC9862929
